Source: Rummagene, which extracts columns of genes from supplementary tables. Genes are given as human symbols even where the study used another organism, and not in the table's order.

Genes (17): ADA, ARTN, CCL23, CD6, CXCL10, CXCL11, IL10, IL10RA, IL10RB, IL12B, IL17C, IL2, LIFR, MMP1, SLAMF1, TNFSF12, TNFSF14
Column: zsae169.nxml-Table_2-Phenotype

Genes (5): ADA, CDCP1, CSF1, CST5, CX3CL1
Column: zsae169_suppl_supplementary_tables_s1-s18_figures_s1-s2.pdf-0-exposure

Genes (8): CCL23, CXCL1, CXCL11, CXCL5, CXCL6, CXCL9, DNER, S100A12
Column: zsae169_suppl_supplementary_tables_s1-s18_figures_s1-s2.pdf-1-CX3CL1; zsae169_suppl_supplementary_tables_s1-s18_figures_s1-s2.pdf-14-CXCL1

Genes (7): ARTN, AXIN1, FGF19, HGF, IL10, IL10RB, S100A12
Column: zsae169_suppl_supplementary_tables_s1-s18_figures_s1-s2.pdf-2-EN-RAGE; zsae169_suppl_supplementary_tables_s1-s18_figures_s1-s2.pdf-54-EN-RAGE

Genes (7): CCL25, IL10RB, IL12B, IL13, IL17A, IL17C, IL18
Column: zsae169_suppl_supplementary_tables_s1-s18_figures_s1-s2.pdf-3-IL-10RB; zsae169_suppl_supplementary_tables_s1-s18_figures_s1-s2.pdf-55-IL-10RB

Genes (8): CCL4, IL20RA, IL22RA1, IL2RB, IL4, IL5, IL6, IL7
Column: zsae169_suppl_supplementary_tables_s1-s18_figures_s1-s2.pdf-5-IL-20RA; zsae169_suppl_supplementary_tables_s1-s18_figures_s1-s2.pdf-18-IL-20

Genes (6): CCL2, CCL7, CCL8, LIF, LIFR, TGFB1
Column: zsae169_suppl_supplementary_tables_s1-s18_figures_s1-s2.pdf-6-IL-8

Genes (8): CCL11, CCL13, CCL3, CCL7, CD244, MMP1, MMP10, NRTN
Column: zsae169_suppl_supplementary_tables_s1-s18_figures_s1-s2.pdf-7-CCL7; zsae169_suppl_supplementary_tables_s1-s18_figures_s1-s2.pdf-71-CCL7

Genes (8): CD274, CD40, KITLG, NRTN, NTF3, OSM, SIRT2, TNFRSF11B
Column: zsae169_suppl_supplementary_tables_s1-s18_figures_s1-s2.pdf-8-NRTN; zsae169_suppl_supplementary_tables_s1-s18_figures_s1-s2.pdf-72-NRTN

Genes (7): CCL19, CD40, LTA, SLAMF1, SULT1A1, TNF, TNFRSF9
Column: zsae169_suppl_supplementary_tables_s1-s18_figures_s1-s2.pdf-9-CD40; zsae169_suppl_supplementary_tables_s1-s18_figures_s1-s2.pdf-73-CD40

Genes (5): CD5, TNFRSF9, TNFSF10, TNFSF11, TNFSF14
Column: zsae169_suppl_supplementary_tables_s1-s18_figures_s1-s2.pdf-10-TNFRSF9

Genes (6): CCL20, CD5, CXCL10, TNFSF12, TSLP, VEGFA
Column: zsae169_suppl_supplementary_tables_s1-s18_figures_s1-s2.pdf-11-CD5

Genes (6): ADA, CDCP1, CSF1, CST5, CX3CL1, CXCL1
Column: zsae169_suppl_supplementary_tables_s1-s18_figures_s1-s2.pdf-13-STAMPB

Genes (6): ARTN, AXIN1, FGF19, HGF, IL10, S100A12
Column: zsae169_suppl_supplementary_tables_s1-s18_figures_s1-s2.pdf-15-EN-RAGE

Genes (7): AXIN1, CCL25, IL10RB, IL12B, IL13, IL17A, IL17C
Column: zsae169_suppl_supplementary_tables_s1-s18_figures_s1-s2.pdf-16-AXIN1

Genes (6): CCL2, CCL4, CCL8, LIF, LIFR, TGFB1
Column: zsae169_suppl_supplementary_tables_s1-s18_figures_s1-s2.pdf-19-CCL4

Genes (7): CCL11, CCL13, CCL3, CCL7, CD244, MMP1, MMP10
Column: zsae169_suppl_supplementary_tables_s1-s18_figures_s1-s2.pdf-20-CCL8

Genes (8): CD274, KITLG, MMP10, NRTN, NTF3, OSM, SIRT2, TNFRSF11B
Column: zsae169_suppl_supplementary_tables_s1-s18_figures_s1-s2.pdf-21-MMP10

Genes (6): CCL19, CD40, SIRT2, SLAMF1, SULT1A1, TNF
Column: zsae169_suppl_supplementary_tables_s1-s18_figures_s1-s2.pdf-22-SIRT2

Genes (5): LTA, TNFRSF9, TNFSF10, TNFSF11, TNFSF14
Column: zsae169_suppl_supplementary_tables_s1-s18_figures_s1-s2.pdf-23-TNF-beta

Genes (5): CCL20, CD5, TNFSF12, TSLP, VEGFA
Column: zsae169_suppl_supplementary_tables_s1-s18_figures_s1-s2.pdf-24-TNFSF11

Genes (6): ADA, CDCP1, CSF1, CST5, CX3CL1, IL10RA
Column: zsae169_suppl_supplementary_tables_s1-s18_figures_s1-s2.pdf-26-IL-10RA; zsae169_suppl_supplementary_tables_s1-s18_figures_s1-s2.pdf-52-IL-10RA

Genes (7): CCL23, CX3CL1, CXCL1, CXCL11, CXCL5, CXCL6, CXCL9
Column: zsae169_suppl_supplementary_tables_s1-s18_figures_s1-s2.pdf-27-CX3CL1

Genes (6): ARTN, CCL23, DNER, FGF19, HGF, S100A12
Column: zsae169_suppl_supplementary_tables_s1-s18_figures_s1-s2.pdf-28-CCL23; zsae169_suppl_supplementary_tables_s1-s18_figures_s1-s2.pdf-66-CXCL9

Genes (7): AXIN1, CCL25, HGF, IL10, IL10RB, IL12B, IL13
Column: zsae169_suppl_supplementary_tables_s1-s18_figures_s1-s2.pdf-29-HGF; zsae169_suppl_supplementary_tables_s1-s18_figures_s1-s2.pdf-67-HGF

Genes (5): CCL28, IL20RA, IL22RA1, IL2RB, IL4
Column: zsae169_suppl_supplementary_tables_s1-s18_figures_s1-s2.pdf-31-beta-NGF

Genes (8): CCL4, IL4, IL5, IL6, IL7, LIF, LIFR, TGFB1
Column: zsae169_suppl_supplementary_tables_s1-s18_figures_s1-s2.pdf-32-IL-4

Genes (7): CCL13, CCL2, CCL3, CCL7, CCL8, CD244, LIFR
Column: zsae169_suppl_supplementary_tables_s1-s18_figures_s1-s2.pdf-33-LIF-R

Genes (7): CCL11, CD244, MMP1, MMP10, NRTN, NTF3, TNFRSF11B
Column: zsae169_suppl_supplementary_tables_s1-s18_figures_s1-s2.pdf-34-CD244

Genes (7): CD274, CD40, KITLG, OSM, SIRT2, SLAMF1, TNFRSF11B
Column: zsae169_suppl_supplementary_tables_s1-s18_figures_s1-s2.pdf-35-OPG

Genes (7): CCL19, LTA, SLAMF1, SULT1A1, TNF, TNFRSF9, TNFSF14
Column: zsae169_suppl_supplementary_tables_s1-s18_figures_s1-s2.pdf-36-SLAMF1

Genes (6): CD5, TNFSF10, TNFSF11, TNFSF12, TNFSF14, TSLP
Column: zsae169_suppl_supplementary_tables_s1-s18_figures_s1-s2.pdf-37-TNFSF14

Genes (7): ADA, CDCP1, CSF1, CST5, CX3CL1, CXCL1, CXCL11
Column: zsae169_suppl_supplementary_tables_s1-s18_figures_s1-s2.pdf-40-CDCP1

Genes (9): ARTN, CCL23, CXCL11, CXCL5, CXCL6, CXCL9, DNER, FGF19, S100A12
Column: zsae169_suppl_supplementary_tables_s1-s18_figures_s1-s2.pdf-41-CXCL11

Genes (6): AXIN1, CCL25, FGF19, HGF, IL10, IL10RB
Column: zsae169_suppl_supplementary_tables_s1-s18_figures_s1-s2.pdf-42-FGF-19

Genes (7): CCL25, IL12B, IL13, IL17A, IL17C, IL18, IL2
Column: zsae169_suppl_supplementary_tables_s1-s18_figures_s1-s2.pdf-43-CCL25

Genes (6): CCL28, IL2, IL20RA, IL22RA1, IL2RB, IL4
Column: zsae169_suppl_supplementary_tables_s1-s18_figures_s1-s2.pdf-44-IL-2

Genes (9): CCL2, CCL4, IL4, IL5, IL6, IL7, LIF, LIFR, TGFB1
Column: zsae169_suppl_supplementary_tables_s1-s18_figures_s1-s2.pdf-45-IL-4

Genes (7): CCL13, CCL2, CCL3, CCL7, CCL8, CD244, MMP1
Column: zsae169_suppl_supplementary_tables_s1-s18_figures_s1-s2.pdf-46-CCL2

Genes (9): CCL11, CD274, KITLG, MMP1, MMP10, NRTN, NTF3, OSM, TNFRSF11B
Column: zsae169_suppl_supplementary_tables_s1-s18_figures_s1-s2.pdf-47-MMP1

Genes (6): CCL19, CD40, KITLG, SIRT2, SLAMF1, SULT1A1
Column: zsae169_suppl_supplementary_tables_s1-s18_figures_s1-s2.pdf-48-SCF

Genes (6): LTA, TNF, TNFRSF9, TNFSF10, TNFSF11, TNFSF14
Column: zsae169_suppl_supplementary_tables_s1-s18_figures_s1-s2.pdf-49-TNF-Alpha; zsae169_suppl_supplementary_tables_s1-s18_figures_s1-s2.pdf-86-TNF

Genes (6): CCL20, CD5, TNFSF11, TNFSF12, TSLP, VEGFA
Column: zsae169_suppl_supplementary_tables_s1-s18_figures_s1-s2.pdf-50-TNFSF11

Genes (9): CCL23, CX3CL1, CXCL1, CXCL11, CXCL5, CXCL6, CXCL9, DNER, S100A12
Column: zsae169_suppl_supplementary_tables_s1-s18_figures_s1-s2.pdf-53-CX3CL1

Genes (5): CCL28, IL18, IL2, IL20RA, IL22RA1
Column: zsae169_suppl_supplementary_tables_s1-s18_figures_s1-s2.pdf-56-IL-18

Genes (8): CCL4, IL22RA1, IL2RB, IL4, IL5, IL6, IL7, TGFB1
Column: zsae169_suppl_supplementary_tables_s1-s18_figures_s1-s2.pdf-57-IL-22RA1

Genes (8): CCL13, CCL2, CCL3, CCL7, CCL8, LIF, LIFR, TGFB1
Column: zsae169_suppl_supplementary_tables_s1-s18_figures_s1-s2.pdf-58-TGF-beta1

Genes (8): CCL11, CCL3, CD244, MMP1, MMP10, NRTN, NTF3, TNFRSF11B
Column: zsae169_suppl_supplementary_tables_s1-s18_figures_s1-s2.pdf-59-CCL3

Genes (8): CD274, CD40, KITLG, OSM, SIRT2, SLAMF1, SULT1A1, TNFRSF11B
Column: zsae169_suppl_supplementary_tables_s1-s18_figures_s1-s2.pdf-60-OPG

Genes (6): CCL19, LTA, SULT1A1, TNF, TNFRSF9, TNFSF14
Column: zsae169_suppl_supplementary_tables_s1-s18_figures_s1-s2.pdf-61-ST1A1

Genes (7): CCL20, CD5, TNFSF10, TNFSF11, TNFSF12, TNFSF14, TSLP
Column: zsae169_suppl_supplementary_tables_s1-s18_figures_s1-s2.pdf-62-TNFSF14

Genes (7): ADA, CD6, CDCP1, CSF1, CST5, FLT3LG, IL10RA
Column: zsae169_suppl_supplementary_tables_s1-s18_figures_s1-s2.pdf-64-FLT3L

Genes (7): CST5, CX3CL1, CXCL1, CXCL11, CXCL5, CXCL6, CXCL9
Column: zsae169_suppl_supplementary_tables_s1-s18_figures_s1-s2.pdf-65-CST5

Genes (5): CCL28, IL17A, IL17C, IL18, IL2
Column: zsae169_suppl_supplementary_tables_s1-s18_figures_s1-s2.pdf-68-IL-15RA

Genes (9): CCL28, CCL4, IL20RA, IL22RA1, IL2RB, IL4, IL5, IL6, IL7
Column: zsae169_suppl_supplementary_tables_s1-s18_figures_s1-s2.pdf-69-CCL28

Genes (7): CCL2, CCL4, CCL7, CCL8, LIF, LIFR, TGFB1
Column: zsae169_suppl_supplementary_tables_s1-s18_figures_s1-s2.pdf-70-CCL4

Genes (6): CD5, TNFRSF9, TNFSF10, TNFSF11, TNFSF14, TSLP
Column: zsae169_suppl_supplementary_tables_s1-s18_figures_s1-s2.pdf-74-TNFRSF9

Genes (7): ADA, CSF1, CST5, CX3CL1, CXCL1, CXCL11, CXCL5
Column: zsae169_suppl_supplementary_tables_s1-s18_figures_s1-s2.pdf-77-CSF-1

Genes (8): ARTN, CCL23, CXCL5, CXCL6, CXCL9, DNER, FGF19, S100A12
Column: zsae169_suppl_supplementary_tables_s1-s18_figures_s1-s2.pdf-78-CXCL5

Genes (7): AXIN1, CCL25, FGF19, HGF, IL10, IL10RB, IL12B
Column: zsae169_suppl_supplementary_tables_s1-s18_figures_s1-s2.pdf-79-FGF-19

Genes (6): IL12B, IL13, IL17A, IL17C, IL18, IL2
Column: zsae169_suppl_supplementary_tables_s1-s18_figures_s1-s2.pdf-80-IL-12B

Genes (7): CCL28, IL2, IL20RA, IL22RA1, IL2RB, IL4, IL5
Column: zsae169_suppl_supplementary_tables_s1-s18_figures_s1-s2.pdf-81-IL-2

Genes (8): CCL2, CCL4, IL5, IL6, IL7, LIF, LIFR, TGFB1
Column: zsae169_suppl_supplementary_tables_s1-s18_figures_s1-s2.pdf-82-IL-5

Genes (8): CCL11, CCL13, CCL2, CCL3, CCL7, CCL8, CD244, MMP1
Column: zsae169_suppl_supplementary_tables_s1-s18_figures_s1-s2.pdf-83-CCL2

Genes (8): CCL11, CD274, KITLG, MMP10, NRTN, NTF3, OSM, TNFRSF11B
Column: zsae169_suppl_supplementary_tables_s1-s18_figures_s1-s2.pdf-84-CCL11

Genes (7): CCL19, CD40, KITLG, SIRT2, SLAMF1, SULT1A1, TNF
Column: zsae169_suppl_supplementary_tables_s1-s18_figures_s1-s2.pdf-85-SCF

Genes (7): CCL20, CD5, CXCL10, TNFSF11, TNFSF12, TSLP, VEGFA
Column: zsae169_suppl_supplementary_tables_s1-s18_figures_s1-s2.pdf-87-TNFSF11

Genes (10): ADA, CDCP1, CSF1, CST5, CX3CL1, CXCL1, CXCL11, CXCL5, CXCL6, CXCL9
Column: zsae169_suppl_supplementary_tables_s1-s18_figures_s1-s2.pdf-89-IL-10RA

Genes (12): ARTN, AXIN1, CCL23, CCL25, CXCL9, DNER, FGF19, HGF, IL10, IL10RB, IL12B, S100A12
Column: zsae169_suppl_supplementary_tables_s1-s18_figures_s1-s2.pdf-90-CXCL9

Genes (11): CCL28, IL13, IL17A, IL17C, IL18, IL2, IL20RA, IL22RA1, IL2RB, IL4, IL5
Column: zsae169_suppl_supplementary_tables_s1-s18_figures_s1-s2.pdf-91-IL-13

Genes (15): CCL11, CCL13, CCL2, CCL3, CCL4, CCL7, CCL8, CD244, IL5, IL6, IL7, LIF, LIFR, MMP1, TGFB1
Column: zsae169_suppl_supplementary_tables_s1-s18_figures_s1-s2.pdf-92-IL-5

Genes (15): CCL11, CCL19, CD274, CD40, KITLG, LTA, MMP10, NRTN, NTF3, OSM, SIRT2, SLAMF1, SULT1A1, TNF, TNFRSF11B
Column: zsae169_suppl_supplementary_tables_s1-s18_figures_s1-s2.pdf-93-CCL11; zsae169_suppl_supplementary_tables_s1-s18_figures_s1-s2.pdf-123-MMP1

Genes (11): CCL20, CD5, CXCL10, LTA, TNFRSF9, TNFSF10, TNFSF11, TNFSF12, TNFSF14, TSLP, VEGFA
Column: zsae169_suppl_supplementary_tables_s1-s18_figures_s1-s2.pdf-94-TNF-beta

Genes (14): ADA, ARTN, CCL23, CSF1, CST5, CX3CL1, CXCL1, CXCL11, CXCL5, CXCL6, CXCL9, DNER, FGF19, S100A12
Column: zsae169_suppl_supplementary_tables_s1-s18_figures_s1-s2.pdf-102-CSF-1; zsae169_suppl_supplementary_tables_s1-s18_figures_s1-s2.pdf-137-CSF-1

Genes (12): AXIN1, CCL25, CCL28, HGF, IL10, IL10RB, IL12B, IL13, IL17A, IL17C, IL18, IL2
Column: zsae169_suppl_supplementary_tables_s1-s18_figures_s1-s2.pdf-103-hGDNF; zsae169_suppl_supplementary_tables_s1-s18_figures_s1-s2.pdf-138-hGDNF

Genes (11): CCL28, CCL4, IL20RA, IL22RA1, IL2RB, IL4, IL5, IL6, IL7, LIF, TGFB1
Column: zsae169_suppl_supplementary_tables_s1-s18_figures_s1-s2.pdf-104-CCL28

Genes (16): CCL11, CCL13, CCL2, CCL3, CCL7, CCL8, CD244, CD274, KITLG, LIFR, MMP1, MMP10, NRTN, NTF3, OSM, TNFRSF11B
Column: zsae169_suppl_supplementary_tables_s1-s18_figures_s1-s2.pdf-105-LIF-R

Genes (16): CCL19, CCL20, CD40, CD5, KITLG, LTA, SIRT2, SLAMF1, SULT1A1, TNF, TNFRSF9, TNFSF10, TNFSF11, TNFSF12, TNFSF14, TSLP
Column: zsae169_suppl_supplementary_tables_s1-s18_figures_s1-s2.pdf-106-SCF

Genes (10): ADA, CCL20, CD6, CDCP1, CSF1, CST5, CXCL10, FLT3LG, IL10RA, VEGFA
Column: zsae169_suppl_supplementary_tables_s1-s18_figures_s1-s2.pdf-107-CCL20

Genes (14): ARTN, AXIN1, CCL23, CX3CL1, CXCL1, CXCL11, CXCL5, CXCL6, CXCL9, DNER, FGF19, HGF, IL10, S100A12
Column: zsae169_suppl_supplementary_tables_s1-s18_figures_s1-s2.pdf-108-CST5

Genes (11): AXIN1, CCL25, CCL28, IL10RB, IL12B, IL13, IL17A, IL17C, IL18, IL2, IL20RA
Column: zsae169_suppl_supplementary_tables_s1-s18_figures_s1-s2.pdf-109-AXIN1

Genes (12): CCL2, CCL4, CCL8, IL22RA1, IL2RB, IL4, IL5, IL6, IL7, LIF, LIFR, TGFB1
Column: zsae169_suppl_supplementary_tables_s1-s18_figures_s1-s2.pdf-110-IL-22RA1

Genes (17): CCL11, CCL13, CCL3, CCL7, CCL8, CD244, CD274, CD40, KITLG, MMP1, MMP10, NRTN, NTF3, OSM, SIRT2, SLAMF1, TNFRSF11B
Column: zsae169_suppl_supplementary_tables_s1-s18_figures_s1-s2.pdf-111-CCL8

Genes (14): CCL19, CCL20, CD5, LTA, SLAMF1, SULT1A1, TNF, TNFRSF9, TNFSF10, TNFSF11, TNFSF12, TNFSF14, TSLP, VEGFA
Column: zsae169_suppl_supplementary_tables_s1-s18_figures_s1-s2.pdf-112-SLAMF1

Genes (11): ADA, CD6, CDCP1, CSF1, CST5, CX3CL1, CXCL1, CXCL10, CXCL11, FLT3LG, IL10RA
Column: zsae169_suppl_supplementary_tables_s1-s18_figures_s1-s2.pdf-113-VEGFA

Genes (14): ARTN, AXIN1, CCL23, CCL25, CXCL11, CXCL5, CXCL6, CXCL9, DNER, FGF19, HGF, IL10, IL10RB, S100A12
Column: zsae169_suppl_supplementary_tables_s1-s18_figures_s1-s2.pdf-114-CXCL11

Genes (10): CCL28, IL12B, IL13, IL17A, IL17C, IL18, IL2, IL20RA, IL22RA1, IL2RB
Column: zsae169_suppl_supplementary_tables_s1-s18_figures_s1-s2.pdf-115-IL-12B

Genes (14): CCL13, CCL2, CCL3, CCL4, CCL7, CCL8, IL2RB, IL4, IL5, IL6, IL7, LIF, LIFR, TGFB1
Column: zsae169_suppl_supplementary_tables_s1-s18_figures_s1-s2.pdf-116-IL-2RB

Genes (16): CCL11, CCL19, CCL3, CD244, CD274, CD40, KITLG, MMP1, MMP10, NRTN, NTF3, OSM, SIRT2, SLAMF1, SULT1A1, TNFRSF11B
Column: zsae169_suppl_supplementary_tables_s1-s18_figures_s1-s2.pdf-117-CCL3

Genes (12): CCL20, CD5, CXCL10, LTA, TNF, TNFRSF9, TNFSF10, TNFSF11, TNFSF12, TNFSF14, TSLP, VEGFA
Column: zsae169_suppl_supplementary_tables_s1-s18_figures_s1-s2.pdf-118-CCL19

Genes (12): ADA, CD6, CDCP1, CSF1, CST5, CX3CL1, CXCL1, CXCL11, CXCL5, CXCL6, FLT3LG, IL10RA
Column: zsae169_suppl_supplementary_tables_s1-s18_figures_s1-s2.pdf-119-FGF-5

Genes (13): ARTN, AXIN1, CCL23, CCL25, CXCL9, DNER, FGF19, HGF, IL10, IL10RB, IL12B, IL13, S100A12
Column: zsae169_suppl_supplementary_tables_s1-s18_figures_s1-s2.pdf-120-CXCL9

Genes (10): CCL28, IL17A, IL17C, IL18, IL2, IL20RA, IL22RA1, IL2RB, IL4, IL5
Column: zsae169_suppl_supplementary_tables_s1-s18_figures_s1-s2.pdf-121-IL-15RA

Genes (14): CCL13, CCL2, CCL3, CCL4, CCL7, CCL8, CD244, IL5, IL6, IL7, LIF, LIFR, MMP1, TGFB1
Column: zsae169_suppl_supplementary_tables_s1-s18_figures_s1-s2.pdf-122-IL-5

Genes (12): CCL20, CD5, CXCL10, FLT3LG, LTA, TNFRSF9, TNFSF10, TNFSF11, TNFSF12, TNFSF14, TSLP, VEGFA
Column: zsae169_suppl_supplementary_tables_s1-s18_figures_s1-s2.pdf-124-TNF-beta

Genes (14): ADA, CCL23, CD6, CDCP1, CSF1, CST5, CX3CL1, CXCL1, CXCL11, CXCL5, CXCL6, CXCL9, DNER, IL10RA
Column: zsae169_suppl_supplementary_tables_s1-s18_figures_s1-s2.pdf-125-CD6

Genes (14): ARTN, AXIN1, CCL25, DNER, FGF19, HGF, IL10, IL10RB, IL12B, IL13, IL17A, IL17C, IL18, S100A12
Column: zsae169_suppl_supplementary_tables_s1-s18_figures_s1-s2.pdf-126-DNER

Genes (10): CCL28, IL18, IL2, IL20RA, IL22RA1, IL2RB, IL4, IL5, IL6, IL7
Column: zsae169_suppl_supplementary_tables_s1-s18_figures_s1-s2.pdf-127-IL-18

Genes (14): CCL11, CCL13, CCL2, CCL3, CCL4, CCL7, CCL8, CD244, LIF, LIFR, MMP1, MMP10, NRTN, TGFB1
Column: zsae169_suppl_supplementary_tables_s1-s18_figures_s1-s2.pdf-128-IL-7

Genes (15): CCL19, CD274, CD40, KITLG, LTA, NRTN, NTF3, OSM, SIRT2, SLAMF1, SULT1A1, TNF, TNFRSF11B, TNFRSF9, TNFSF14
Column: zsae169_suppl_supplementary_tables_s1-s18_figures_s1-s2.pdf-129-NRTN

Genes (11): CCL20, CD5, CD6, CXCL10, FLT3LG, IL10RA, TNFSF10, TNFSF11, TNFSF12, TSLP, VEGFA
Column: zsae169_suppl_supplementary_tables_s1-s18_figures_s1-s2.pdf-130-TNFSF10

Genes (15): ADA, ARTN, CCL23, CDCP1, CSF1, CST5, CX3CL1, CXCL1, CXCL11, CXCL5, CXCL6, CXCL9, DNER, FGF19, S100A12
Column: zsae169_suppl_supplementary_tables_s1-s18_figures_s1-s2.pdf-131-STAMPB

Genes (11): AXIN1, CCL25, FGF19, HGF, IL10, IL10RB, IL12B, IL13, IL17A, IL17C, IL18
Column: zsae169_suppl_supplementary_tables_s1-s18_figures_s1-s2.pdf-132-FGF-19

Genes (10): CCL28, CCL4, IL2, IL20RA, IL22RA1, IL2RB, IL4, IL5, IL6, IL7
Column: zsae169_suppl_supplementary_tables_s1-s18_figures_s1-s2.pdf-133-IL-1Alpha

Genes (15): CCL11, CCL13, CCL2, CCL3, CCL7, CCL8, CD244, LIF, LIFR, MMP1, MMP10, NRTN, NTF3, TGFB1, TNFRSF11B
Column: zsae169_suppl_supplementary_tables_s1-s18_figures_s1-s2.pdf-134-IL-8

Genes (15): CCL19, CD274, CD40, CD5, KITLG, LTA, OSM, SIRT2, SLAMF1, SULT1A1, TNF, TNFRSF9, TNFSF10, TNFSF11, TNFSF14
Column: zsae169_suppl_supplementary_tables_s1-s18_figures_s1-s2.pdf-135-OSM

Genes (11): CCL20, CD5, CD6, CDCP1, CSF1, CXCL10, FLT3LG, IL10RA, TNFSF12, TSLP, VEGFA
Column: zsae169_suppl_supplementary_tables_s1-s18_figures_s1-s2.pdf-136-CD5

Genes (14): CCL2, CCL4, CCL7, CCL8, IL20RA, IL22RA1, IL2RB, IL4, IL5, IL6, IL7, LIF, LIFR, TGFB1
Column: zsae169_suppl_supplementary_tables_s1-s18_figures_s1-s2.pdf-139-IL-20

Genes (18): CCL11, CCL13, CCL19, CCL3, CCL7, CD244, CD274, CD40, KITLG, MMP1, MMP10, NRTN, NTF3, OSM, SIRT2, SLAMF1, SULT1A1, TNFRSF11B
Column: zsae169_suppl_supplementary_tables_s1-s18_figures_s1-s2.pdf-140-CCL7

Genes (14): CCL19, CCL20, CD5, CXCL10, FLT3LG, LTA, TNF, TNFRSF9, TNFSF10, TNFSF11, TNFSF12, TNFSF14, TSLP, VEGFA
Column: zsae169_suppl_supplementary_tables_s1-s18_figures_s1-s2.pdf-141-CCL19

Genes (5): CCL23, CCL28, HGF, IL10RA, TNF
Column: zsae169_suppl_supplementary_tables_s1-s18_figures_s1-s2.pdf-143-CCL28

Genes (8): CCL23, CXCL10, CXCL11, IL10RA, IL12B, IL2, TNFRSF9, TNFSF14
Column: zsae169_suppl_supplementary_tables_s1-s18_figures_s1-s2.pdf-147-Exposure

Genes (9): ADA, ARTN, CD5, CD6, IL10, IL10RA, IL17C, LIFR, MMP1
Column: zsae169_suppl_supplementary_tables_s1-s18_figures_s1-s2.pdf-148-CCL23

Genes (27): ADA, ARTN, AXIN1, CCL23, CCL25, CCL28, CDCP1, CSF1, CST5, CX3CL1, CXCL1, CXCL11, CXCL5, CXCL6, CXCL9, DNER, FGF19, HGF, IL10, IL10RB, IL12B, IL13, IL17A, IL17C, IL18, IL2, S100A12
Column: zsae169_suppl_supplementary_tables_s1-s18_figures_s1-s2.pdf-153-Exposure

Genes (31): CCL11, CCL13, CCL19, CCL2, CCL3, CCL4, CCL7, CCL8, CD244, CD274, CD40, IL20RA, IL22RA1, IL2RB, IL4, IL5, IL6, IL7, KITLG, LIF, LIFR, MMP1, MMP10, NRTN, NTF3, OSM, SIRT2, SLAMF1, SULT1A1, TGFB1, TNFRSF11B
Column: zsae169_suppl_supplementary_tables_s1-s18_figures_s1-s2.pdf-154-IL-20

Genes (29): ADA, ARTN, CCL20, CCL23, CD5, CD6, CDCP1, CSF1, CST5, CX3CL1, CXCL1, CXCL10, CXCL11, CXCL5, CXCL6, CXCL9, DNER, FLT3LG, IL10RA, LTA, S100A12, TNF, TNFRSF9, TNFSF10, TNFSF11, TNFSF12, TNFSF14, TSLP, VEGFA
Column: zsae169_suppl_supplementary_tables_s1-s18_figures_s1-s2.pdf-155-TNF-Alpha

Genes (24): AXIN1, CCL25, CCL28, CCL4, FGF19, HGF, IL10, IL10RB, IL12B, IL13, IL17A, IL17C, IL18, IL2, IL20RA, IL22RA1, IL2RB, IL4, IL5, IL6, IL7, LIF, LIFR, TGFB1
Column: zsae169_suppl_supplementary_tables_s1-s18_figures_s1-s2.pdf-156-ARTN

Genes (32): CCL11, CCL13, CCL19, CCL2, CCL20, CCL3, CCL7, CCL8, CD244, CD274, CD40, CD5, CXCL10, KITLG, LTA, MMP1, MMP10, NRTN, NTF3, OSM, SIRT2, SLAMF1, SULT1A1, TNF, TNFRSF11B, TNFRSF9, TNFSF10, TNFSF11, TNFSF12, TNFSF14, TSLP, VEGFA
Column: zsae169_suppl_supplementary_tables_s1-s18_figures_s1-s2.pdf-157-CCL2

Genes (28): ADA, ARTN, AXIN1, CCL23, CCL25, CD6, CDCP1, CSF1, CST5, CX3CL1, CXCL1, CXCL11, CXCL5, CXCL6, CXCL9, DNER, FGF19, FLT3LG, HGF, IL10, IL10RA, IL10RB, IL12B, IL13, IL17A, IL17C, IL18, S100A12
Column: zsae169_suppl_supplementary_tables_s1-s18_figures_s1-s2.pdf-158-FGF-5

Genes (29): CCL11, CCL13, CCL2, CCL28, CCL3, CCL4, CCL7, CCL8, CD244, CD274, IL2, IL20RA, IL22RA1, IL2RB, IL4, IL5, IL6, IL7, KITLG, LIF, LIFR, MMP1, MMP10, NRTN, NTF3, OSM, SIRT2, TGFB1, TNFRSF11B
Column: zsae169_suppl_supplementary_tables_s1-s18_figures_s1-s2.pdf-159-IL-1Alpha

Genes (28): ADA, CCL19, CCL20, CD40, CD5, CD6, CDCP1, CSF1, CST5, CX3CL1, CXCL1, CXCL10, CXCL11, CXCL5, CXCL6, FLT3LG, IL10RA, LTA, SLAMF1, SULT1A1, TNF, TNFRSF9, TNFSF10, TNFSF11, TNFSF12, TNFSF14, TSLP, VEGFA
Column: zsae169_suppl_supplementary_tables_s1-s18_figures_s1-s2.pdf-160-SIRT2

Genes (26): ARTN, AXIN1, CCL23, CCL25, CCL28, CCL4, CXCL9, DNER, FGF19, HGF, IL10, IL10RB, IL12B, IL13, IL17A, IL17C, IL18, IL2, IL20RA, IL22RA1, IL2RB, IL4, IL5, IL6, IL7, S100A12
Column: zsae169_suppl_supplementary_tables_s1-s18_figures_s1-s2.pdf-161-CXCL9

Genes (33): CCL11, CCL13, CCL19, CCL2, CCL20, CCL3, CCL7, CCL8, CD244, CD274, CD40, CD5, KITLG, LIF, LIFR, LTA, MMP1, MMP10, NRTN, NTF3, OSM, SIRT2, SLAMF1, SULT1A1, TGFB1, TNF, TNFRSF11B, TNFRSF9, TNFSF10, TNFSF11, TNFSF12, TNFSF14, TSLP
Column: zsae169_suppl_supplementary_tables_s1-s18_figures_s1-s2.pdf-162-CASP-8; zsae169_suppl_supplementary_tables_s1-s18_figures_s1-s2.pdf-167-IL-8

Genes (28): ADA, ARTN, AXIN1, CCL23, CCL25, CD6, CDCP1, CSF1, CST5, CX3CL1, CXCL1, CXCL10, CXCL11, CXCL5, CXCL6, CXCL9, DNER, FGF19, FLT3LG, HGF, IL10, IL10RA, IL10RB, IL12B, IL13, IL17A, S100A12, VEGFA
Column: zsae169_suppl_supplementary_tables_s1-s18_figures_s1-s2.pdf-163-uPA; zsae169_suppl_supplementary_tables_s1-s18_figures_s1-s2.pdf-168-VEGFA

Genes (29): CCL11, CCL13, CCL2, CCL28, CCL3, CCL4, CCL7, CCL8, CD244, CD274, IL17C, IL18, IL2, IL20RA, IL22RA1, IL2RB, IL4, IL5, IL6, IL7, KITLG, LIFR, MMP1, MMP10, NRTN, NTF3, OSM, TGFB1, TNFRSF11B
Column: zsae169_suppl_supplementary_tables_s1-s18_figures_s1-s2.pdf-164-IL-17A

Genes (30): ADA, CCL19, CCL20, CD40, CD5, CD6, CDCP1, CSF1, CST5, CX3CL1, CXCL1, CXCL10, CXCL11, CXCL5, CXCL6, CXCL9, FLT3LG, IL10RA, LTA, SIRT2, SLAMF1, SULT1A1, TNF, TNFRSF9, TNFSF10, TNFSF11, TNFSF12, TNFSF14, TSLP, VEGFA
Column: zsae169_suppl_supplementary_tables_s1-s18_figures_s1-s2.pdf-165-SIRT2

Genes (25): ARTN, AXIN1, CCL23, CCL25, CCL28, CCL4, DNER, FGF19, HGF, IL10, IL10RB, IL12B, IL13, IL17A, IL17C, IL18, IL2, IL20RA, IL22RA1, IL2RB, IL4, IL5, IL6, IL7, S100A12
Column: zsae169_suppl_supplementary_tables_s1-s18_figures_s1-s2.pdf-166-CCL23

Genes (27): CCL11, CCL13, CCL2, CCL28, CCL3, CCL4, CCL7, CCL8, CD244, IL17C, IL18, IL2, IL20RA, IL22RA1, IL2RB, IL4, IL5, IL6, IL7, LIF, LIFR, MMP1, MMP10, NRTN, NTF3, TGFB1, TNFRSF11B
Column: zsae169_suppl_supplementary_tables_s1-s18_figures_s1-s2.pdf-169-IL-17A

Genes (29): ADA, CCL19, CCL20, CD274, CD40, CD5, CD6, CDCP1, CSF1, CST5, CX3CL1, CXCL1, CXCL10, FLT3LG, IL10RA, KITLG, LTA, OSM, SIRT2, SLAMF1, SULT1A1, TNF, TNFRSF9, TNFSF10, TNFSF11, TNFSF12, TNFSF14, TSLP, VEGFA
Column: zsae169_suppl_supplementary_tables_s1-s18_figures_s1-s2.pdf-170-OSM

Genes (26): ARTN, AXIN1, CCL23, CCL25, CCL28, CXCL11, CXCL5, CXCL6, CXCL9, DNER, FGF19, HGF, IL10, IL10RB, IL12B, IL13, IL17A, IL17C, IL18, IL2, IL20RA, IL22RA1, IL2RB, IL4, IL5, S100A12
Column: zsae169_suppl_supplementary_tables_s1-s18_figures_s1-s2.pdf-171-CXCL1

Genes (33): CCL11, CCL13, CCL19, CCL2, CCL3, CCL4, CCL7, CCL8, CD244, CD274, CD40, CD5, IL6, IL7, KITLG, LIF, LIFR, LTA, MMP1, MMP10, NRTN, NTF3, OSM, SIRT2, SLAMF1, SULT1A1, TGFB1, TNF, TNFRSF11B, TNFRSF9, TNFSF10, TNFSF11, TNFSF14
Column: zsae169_suppl_supplementary_tables_s1-s18_figures_s1-s2.pdf-172-IL-6

Genes (8): CCL20, CD6, CXCL10, FLT3LG, IL10RA, TNFSF12, TSLP, VEGFA
Column: zsae169_suppl_supplementary_tables_s1-s18_figures_s1-s2.pdf-173-CD5

Genes (73): ADA, ARTN, AXIN1, CCL11, CCL13, CCL19, CCL2, CCL20, CCL23, CCL25, CCL28, CCL3, CCL4, CCL7, CCL8, CD244, CD274, CD40, CD5, CD6, CDCP1, CSF1, CST5, CX3CL1, CXCL1, CXCL10, CXCL11, CXCL5, CXCL6, CXCL9, DNER, FGF19, FLT3LG, HGF, IL10, IL10RA, IL10RB, IL12B, IL13, IL17A, IL17C, IL18, IL2, IL20RA, IL22RA1, IL2RB, IL4, IL5, IL6, IL7, KITLG, LIF, LIFR, LTA, MMP1, MMP10, NRTN, NTF3, OSM, S100A12, SIRT2, SLAMF1, SULT1A1, TGFB1, TNF, TNFRSF11B, TNFRSF9, TNFSF10, TNFSF11, TNFSF12, TNFSF14, TSLP, VEGFA
Column: zsae169_suppl_supplementary_tables_s1-s18_figures_s1-s2.pdf-175-TNF-beta

Genes (7): CCL25, CD6, CSF1, CST5, DNER, TNFRSF11B, TSLP
Column: zsae169_suppl_supplementary_tables_s1-s18_figures_s1-s2.pdf-181-TSLP

Paper: PMC11808066
